Paper: PMC11350558
Gene lists read by software from the paper's tables and supplementary files (Rummagene). Names were converted to human gene symbols, whatever the organism studied; row order is not kept.

Column: DataSheet1.pdf-1-CD19
Genes (7): CD44, SELL, CD8A, CXCR3, PTPRC, CD4, TNFRSF1B
